Paper: PMC8778825
Source: Rummagene, which extracts columns of genes from supplementary tables. Genes are given as human symbols even where the study used another organism, and not in the table's order.

Column: jcdd-09-00030.nxml--Gene
Caption: algorithms, MCC, DMNC, MNC, Degree, and EPC, in the cytohubba plug-in, are shown in **Table 2**  Top ten hub genes obtained by five algorithms of CytohubbaRPS20RPS6RPS27 ASNRPD2RPL26RPL11RPL9RPS2RPL3NHP2 L1
Genes (17): BCL3, FOS, NFIL3, TLR2, ACTB, RPL9, TNFAIP6, TRIB1, PLAUR, MXD1, CEBPD, OLR1, IER3, IRS2, RPL26, BCL6, PTGS2

Column: jcdd-09-00030.nxml--MNC; jcdd-09-00030.nxml--Degree
Genes (8): RPS6, SNRPD2, RPL26, RPS2, RPL11, RPL9, RPS20, RPL3

Column: jcdd-09-00030.nxml--MCC; jcdd-09-00030.nxml--EPC
Genes (9): RPL26, RPS20, RPL3, RPLP0, RPL9, RPS2, RPS18, RPS6, RPL11

Column: jcdd-09-00030.nxml--DMNC
Genes (9): PELP1, RPL26, RPS18, GFM1, RPL9, RPL24, CCT7, RPLP0, RPS17
